Gene lists read by software from the paper's tables and supplementary files (Rummagene). Names were converted to human gene symbols, whatever the organism studied; row order is not kept.

Genes (930): SLC30A5 ZKSCAN5 YIPF5 NUFIP2 KIAA1958 RNF139 ATP8B1 COG6 ZNF669 KDM5B ASAH2B DCLRE1A CSNK2A3 VPS41 HSPA9 UBN2 LARP1 CPSF6 TMEM131 PLEKHB2 USP37 NEMP1 CISD2 CBLL1 EFR3A EPB41L5 GPR160 ELMOD2 FNIP1 USP42 ANKHD1 RBM18 MTPN UBE3B COMMD10 CAMSAP2 REEP3 CUL2 PARPBP SMAD5 NEMF ZNF106 YWHAG BCLAF1 DPP8 COPZ1 TRIM32 SPRTN LIN52 SETD3 HMGXB4 CDC73 VCPKMT BRWD3 CKAP5 TMPO DNAJC13 PIGM HOOK1 TUBGCP4 VDAC1 COPS2 PRRC2C ATF1 XRN2 PPID DCTN5 MGA TRIM24 SPPL2A ATAD1 COG5 CNOT11 HLTF PURB KIF3B PPP1CC CHUK SLC31A1 WDFY3 OTUD4 PPM1B MRPL30 PHC3 SELENOT UTP20 UBE2K MIA2 CACUL1 NAA35 PDPK1 SCFD2 KPNA4 NDUFS1 PRMT3 DIS3 USP16 GPR137C SUZ12 STT3B FCF1 SEC23B NUP58 GOSR1 SRSF1 SLC35A3 SUPT16H CCNK RP2 AASDHPPT MAP3K2 UBE2D2 WDR44 RPP14 USP47 MRS2 ABRAXAS2 HACD3 TMEM263 ZNF2 USP7 TRPM7 NECAP1 ERLEC1 TXNDC9 ZNF200 CASP3 SMG7 STRN3 MOSPD1 UBE2W MAP4K3 SLC25A46 SMIM15 RDH11 DTD2 SPAST CAPZA2 TMEM127 GTF3C4 ARL8B SNX4 FAM91A1 DLAT METTL14 HAUS3 CDS1 DLD ATP6V1A ORC4 WDR41 SRPK2 NOLC1 MRPL44 PIGN RABGAP1 UBXN7 FCHO2 HNRNPK GIGYF2 KANSL2 USP9X XPOT TRIQK NOP9 MBLAC2 KBTBD7 LARP4 PCYT1A ZYG11B RAB14 ZNF253 CS TOMM70 MED6 GPATCH2L SKIC3 SHPRH ACTR2 TRAPPC13 YTHDC1 SLC38A2 STARD3NL SCOC UTP15 CNOT4 SLC25A36 TOR1AIP2 TDP1 ARFIP1 DDX3X TYW5 SEC24B ZFYVE16 PRKCI BROX UBQLN1 FASTKD5 SET FAR1 ABHD18 SMG1 ROCK1 CNOT6L DBF4 OR4A15 RABL3 COPB2 DDX46 EIF4G2 MIS18BP1 RMI1 SEC24A SDAD1 MFSD8 ACLY ATG12 IFT56 CCDC125 IPO8 PALS1 RTF1 KRR1 HIF1AN THRAP3 DARS2 AFF4 CLCN3 COPB1 NUP50 APC SYNJ2BP ZXDA TMEM87A TRIP11 TSLIG3B SAMD12 PSMD5 BIRC6 DDX21 CDC27 GFM1 SEC24D ZNF800 MOB1A CNIH1 SHLD2 TFCP2 FAM151B DNAJB14 INIP PPIP5K2 PPP2CA IPMK PCNX4 CNOT6 ERCC8 SECISBP2L FBXO45 YTHDC2 RPAP3 POLR2M METTL2B CYB5R4 KIAA1143 MYO5C THUMPD1 PDCL DPY19L4 UBR7 KPNB1 KLF3 TM9SF3 TMEM260 CPNE3 ZNF765 RBM41 HMGCR ZMYM1 ZNF701 TSNAX TOX4 TRIP12 LIN7C PPP2R5E API5 NBN SLC30A7 PARG SMARCC1 PMS2 C6orf62 RANBP2 UBR1 KIF5B NHLRC2 FKTN PPP1R15B CDC23 MNAT1 PBRM1 TPD52 RFC1 PRDX3 THAP5 PPP4R2 FEM1B RNF4 POLR3B TLK1 RCOR1 TMEM185B IPO11 ZBTB41 PSME3 PHF6 SLX4IP DDI2 REST NFYB ZNF281 DBT TAOK1 PRORP CUL4B DLST BRI3BP LTN1 YME1L1 VPS33A EXOC8 ZNF41 MIER3 UBXN2B PDS5A GSTCD EIF2AK1 ZNF260 NLN EIF3J ATG2B SETD5 SLC35A5 SRP54 C2orf69 ETF1 CILK1 LMBR1 LATS1 DDX6 G3BP2 VTI1A CBX5 NSD1 HECTD1 BTBD9 UBE3C XPO1 MBTPS2 NDFIP2 PDIK1L MRPL42 ZMPSTE24 RNF103 OR6C4 PRKAR2A NARS1 ORC2 BCLAF3 NEDD1 INTS2 UBFD1 SEL1L STX17 SCAMP1 EEA1 TNPO1 DNAJC14 PHTF2 RNF20 RAB3D IPO7 LMBRD2 DOP1B GXYLT1 CUL5 RANBP9 SOS2 ABCE1 SLAIN2 GORASP2 LARP1B KPNA1 RBM12 NEK1 ENTPD7 PHF8 HEATR5B PLA2G12A ARL5A DHX29 MAPK1IP1L ALG10B PWP1 AP3M1 XPO4 AP4E1 ZNF143 UBE2D3 DCK ZFHX3 ATL3 PGGT1B ZFP91 MAPK1 BLOC1S6 TXNDC16 ACAP2 SEC23IP PWWP2A DTWD2 TRUB1 ADNP GTF2H3 UBA6 UBXN4 ALG11 LYPLA1 MAPK6 ATP6V0A2 BMPR1A SNX6 SNX13 RBBP5 UBE2N NIPA2 SLC35B3 STAM2 CANX KLHL8 NAA30 GMFB BAZ1A GCC2 ZDHHC20 LCORL ASXL2 BLTP3B GPBP1 APAF1 AGGF1 NADK2 SMC2 SRBD1 MTX3 WAC CSNK1G1 PIK3CB TOR1B GOLM2 TARDBP BLTP3A YTHDF3 PPM1A LRR1 PTPN11 METAP1 KPNA3 RAPGEF6 MAPRE1 KICS2 AP1G1 AP5M1 G2E3 UBE3A MATR3 TMED7 TRAPPC10 MRPL19 SUCLA2 HSPA8 TMOD3 WSB2 VPS8 GSK3B DAAM1 ISG20L2 RNF111 ZNF845 EXOC6 MIOS MSH3 ECT2 LEO1 APOOL NEDD4 ACTR6 PDCD10 DNAJC24 WDR89 YY1 ZNF322 SNAP23 UBR3 FLVCR1 ATP2B1 NAA50 SMARCA5 LRCH3 ZC3HAV1 IDE NOC3L ZNF28 MON2 RNF13 CNTF AZIN1 MOB4 FBXO34 GLE1 RBM47 RO60 DDX20 BAG5 QTRT2 RAD17 RAB10 IARS1 PTGES3 FUBP3 ZNF207 SENP1 CTR9 ZNF678 TMED8 LNX2 STYX PHAX CLINT1 TNKS2 TRIM23 C4orf46 AVL9 WDR36 EIF4E TMEM184C BTBD7 AAGAB USP46 XRCC4 TAB3 MINPP1 C5orf24 UBE2G1 PRDM4 NAA25 PDXDC1 SETD7 WAPL CDK13 RACGAP1 RTRAF ZNF770 BDP1 OSBP DHX15 TAB2 LSG1 EFCAB14 BZW1 ZNF562 ATRX ALG10 RRM1 TMBIM6 SRSF10 USO1 KLHL28 TIMM9 MCM8 CCNT1 GTF2I DIP2B RALGAPA1 PJA2 ARF6 GMCL1 EXD2 GOLGA4 RGMB GATC SLC30A9 STRN GRHL2 SHTN1 SLC25A40 TMEM106B PSMC6 USP38 STAG2 GNA13 CSNK2A1 MTDH SLC39A9 EP300 SPATS2 ZFAND3 SLC38A1 SBNO1 PANK3 PDCD6IP RARS1 AREL1 LYSMD3 MAPK14 PRKAG1 EIF5 DYM TMTC3 PRDM10 ZNF410 TRAPPC11 ZNF518A PGM3 KIFBP TFAM DBR1 POLA1 CELF1 KIAA0586 IBTK TUG1 TCF12 DNAJC10 SLF1 LMAN1 FANCM DAZAP2 NMD3 RFX7 HAPSTR1 PTCD3 GNAQ PRP4K ERO1A RLIM UTP14C ARL6IP1 NSF PPP3CB SPOPL LCOR TMEM87B ASB8 MAPK9 GSKIP NAPG PI4K2B TMEM167A CRCP NAA15 ADNP2 EIF2AK3 TOP1 ERBIN IREB2 ZNF664 CEP97 SCYL2 C10orf88 GRSF1 ZNF609 CAPZA1 SCAF11 RAB5B ZNF468 DLG1 RWDD4 LIN54 VKORC1L1 SLC2A10 CLOCK FBXO21 ARID4A BPNT2 ANAPC1 CERT1 PIK3C2A COX15 ZSCAN29 RFK GRPEL2 SMC1A FBXW2 PAPOLA RBM12B RCHY1 VTA1 PCYOX1 DLG3 RMND5A RAD23B SPTLC1 PEX1 PAICS YWHAB GABPA YLPM1 VEZT DHFR CANT1 UEVLD ORC5 WASHC5 CSNK1A1 ERCC4 RNF14 ANKRD13C TMEM209 OPA1 AMMECR1L TM9SF2 RBAK WDR26 SERINC3 CRKL ITCH ARHGAP5 ARID2 NCBP1 PPP3R1 ZC3H14 NSUN3 TRMT10A NF1 ERI2 TMEM33 SMARCAD1 PAK2 SMIM14 UHMK1 METAP2 KIAA0232 MFN1 SLC35D4 ZBTB11 N4BP2 SELENOI ZNF268 MRPS35 FBXW11 RLIG1 USP8 FHIP2A CSNK1G3 RC3H1 CEP350 RRN3 KCTD20 TGFBRAP1 TDP2 SPTY2D1 JKAMP RIMOC1 TIMM17A SRP72 UBE4A NUBPL ATF7IP RAB3GAP2 GTF2H1 COPS4 RAD50 UFL1 MED14 TERF1 CFAP97 C6orf120 SUDS3 TMED2 DENR GPN3 LRRC58 ARL1 PTBP3 GAPVD1 TOGARAM1 FBXO28 PPP4R3B KIF21A ANKIB1 EXOC5 FEM1C GAB1 TM9SF4 TMEM192 FAM13B FAM199X POLR1B BTBD1 ATP2A2 ZWILCH CAB39 DPH6 STK35 ZBTB6 POC1B OCRL TMX1 ZNF605 XRCC5 LNPK PRRC1 C5orf15 PUM2 CERS6 RAB5A SLC30A6 PRIM1 ZNF12 CTCF SP1 SLC33A1 VBP1 ZMYM4 MAP4K5 L2HGDH PDE12 PPP6R3 RPE SGPL1 EXOC1 GOLGA1 FAM120A IARS2 WASL SPTLC2 LCLAT1 PPHLN1 SLC71A1 ZNF623 VAMP7 NUP43 BAZ2A GPR107 RHBDD1 KIF2A GFM2 ESCO2 GEMIN5 DERL1 DMAC2L ZNF320 MAGT1 ERGIC1 SLC35F5 PREPL TCTN3 SRFBP1 FAF2 MAP9 ZBTB1 ATP13A3 DCTN4 PLAGL2 TRAPPC6B CPSF2 ARFGEF3 METTL15 ZNF398 GNL3L EAF1 DCAF17 SCARB2 BLTP2 C5orf22 YIPF6 SOCS4 SLK GTF2A1 DDHD1 PUS7L ATP7A MFAP3 EIF2S1 PSEN1 ACBD3 ARPP19 TMEM268 TDG C9orf152 SUCO RBM27 TAF2 CTDSPL2 NIPA1 RAB33B ZNF721 KIF20B TWF1 DCUN1D1 DZIP3 SCAF8 WASHC4 HNRNPF MMADHC LRATD2 NUP155 FASTKD2 MARVELD2 FANCF ZNF708 DNAAF2 G3BP1 BTBD10 PDZD8 THAP6 RAB11FIP2 CARNMT1 FBXO33 LARS1 PLEKHF2 XPNPEP3 STAM MIB1 FYTTD1 TRMT5 MTCL2 SLC10A7 GSPT1
Column: Supplementary_Data2.xlsx-Sheet1-Table_SIV_Genes_positively_correlated_with_GNPNAT1_in_the_GEPIA2_database
Caption: was used to obtain 1,000 genes positively correlated with GNPNAT1 in the GEPIA2 database (**Table SIV**)  Supporting Data

Genes (842): USP47 TWF1 NUP43 ARL1 GOLGA1 GMCL1 ECT2 PDCD6IP RCOR1 ERGIC1 PAICS SENP1 MGA SETD5 SLC35A5 BDP1 SLC35B3 YY1 DDX20 YTHDF3 MFN1 GIGYF2 CSNK1G3 MED14 PIK3CB RAB3GAP2 DHX15 PSME3 GSTCD DPP8 PRDX3 TOP1 BPNT2 BAZ2A TLK1 BMPR1A LARP1B SGPL1 TRMT5 APAF1 ZDHHC20 SUDS3 SUCLA2 IPMK GSPT1 PPM1A AGGF1 ZNF518A ANKHD1 PRDM4 ERI2 DCK SAMD12 SELENOT RLIM MTDH PPP3CB FBXO28 TRIP12 CARNMT1 GEMIN5 ZFYVE16 RPP14 OPA1 PRP4K NEDD4 SHPRH NSD1 BAZ1A ZNF721 ZNF609 RBM18 RANBP9 TUG1 USP37 ATP13A3 RIMOC1 MAPK14 PWP1 TOGARAM1 EIF4G2 VBP1 TMEM209 PDPK1 MAGT1 RC3H1 DARS2 PARG PANK3 TNPO1 TAB2 VPS33A ERO1A CTCF CLINT1 RPAP3 NSF PLEKHB2 TGFBRAP1 ZNF708 AMMECR1L PAK2 ZC3H14 QTRT2 UBR1 EIF4E KIF20B PDIK1L YWHAB SMARCA5 ERCC8 KPNA4 DAAM1 USP42 BCLAF1 COPZ1 PTCD3 METTL14 IBTK RBM27 METTL2B CHUK HSPA8 MAP4K3 CUL5 UTP15 LRRC58 C5orf22 ZNF200 MFSD8 ZNF260 CDK13 G3BP1 UBE4A COPB2 RFK SET ARL8B PPP4R2 ASXL2 SRFBP1 MAP9 ACBD3 DCTN5 TSNAX RBM47 TMEM185B STAM SNAP23 SRPK2 DLD FAM120A SLC35A3 DDX46 KPNA1 CDC23 EP300 SLC39A9 KBTBD7 STRN ZBTB6 RALGAPA1 ACAP2 NIPA1 FAM151B TMEM87A IPO7 ADNP2 GABPA NIPA2 SUZ12 TRAPPC6B SRP72 MNAT1 ALG10 OSBP ZBTB1 REST SLC30A9 WDR41 UBA6 XRN2 NEK1 PREPL KPNA3 KRR1 ZNF28 RLIG1 WASL THAP6 FCHO2 LNX2 PTPN11 CCDC125 WSB2 MAPK1 PUM2 AP1G1 THUMPD1 LCLAT1 RTRAF TIMM17A SLC35F5 LRATD2 NUBPL RAB33B RAPGEF6 CCNK ACTR2 YLPM1 RAD23B CELF1 SOS2 DIP2B KIAA1143 SMAD5 PLA2G12A CSNK1G1 MAP4K5 ETF1 PHAX CDC73 LEO1 PPID ERLEC1 DPY19L4 RNF103 TIMM9 MAPK6 RNF139 FYTTD1 NUFIP2 WAPL COG6 NBN FEM1B SLAIN2 EXOC5 NECAP1 PHTF2 ATP2B1 JKAMP FBXO33 TMTC3 ATL3 WASHC4 LYPLA1 ERCC4 GPR107 ZNF398 ATF1 HLTF TRAPPC10 LARP1 SLF1 WASHC5 RAB3D VTI1A CILK1 SPOPL ZYG11B COPS2 WDR26 SPPL2A GAB1 SMARCAD1 GFM2 N4BP2 UEVLD FAR1 FUBP3 CBLL1 UBXN2B RBM12B ATG2B SEC23IP SRP54 PIK3C2A SRBD1 TOR1B PWWP2A SMC2 PCYT1A TM9SF4 PAPOLA ZNF143 PDE12 AASDHPPT TARDBP SUPT16H PPHLN1 ZNF320 TAB3 EXOC1 UBE2W SHLD2 CAPZA1 ZBTB11 ZNF268 VEZT TOX4 TXNDC9 UBE3A EIF3J BLTP3A USP16 UBE3B PRMT3 FBXW11 CSNK2A1 UBR7 ATRX DCUN1D1 MON2 WDR36 ROCK1 RMI1 SLK DBT MRPL42 SPTY2D1 ZC3HAV1 HOOK1 YTHDC1 VTA1 DBR1 FBXO21 CISD2 HSPA9 SYNJ2BP TRUB1 ZMYM4 HAPSTR1 PPM1B DLG3 IARS1 METAP2 SETD3 AAGAB SETD7 CDS1 C2orf69 TMEM131 NUP58 NOLC1 INTS2 TMEM167A TMED8 ATP8B1 C6orf120 RRN3 GPN3 OCRL CPSF2 GLE1 KCTD20 PI4K2B DDX6 APC LSG1 SLC25A46 DERL1 FAM199X POLR1B HNRNPF TMEM127 UHMK1 ZNF468 LIN7C ZWILCH TMBIM6 RNF20 LRCH3 ELMOD2 PRKAG1 RGMB EIF2S1 EIF2AK1 MARVELD2 KIF5B KPNB1 DCAF17 TMEM192 BZW1 VPS8 SLC38A2 DNAJC13 HECTD1 LNPK GFM1 MRS2 UBE3C BTBD7 AFF4 SNX13 USP46 SEC24B MAPK1IP1L SLC25A36 SMC1A PRIM1 LARP4 PGM3 RHBDD1 APOOL GAPVD1 ARFIP1 USP9X SLC71A1 LIN54 NAA25 STYX ZNF623 RANBP2 RAB14 YTHDC2 SKIC3 MIOS FAF2 LIN52 STK35 CYB5R4 SOCS4 KLF3 PRKCI SLC33A1 RP2 TNKS2 SCFD2 RNF111 RMND5A TFAM GTF2I PRKAR2A PHC3 DIS3 RRM1 UBXN4 ATP6V0A2 DBF4 FBXW2 ZNF2 PDZD8 EAF1 CTDSPL2 XRCC5 TRIM24 MIER3 ZSCAN29 POC1B FCF1 UBE2N NAA15 USO1 MAPRE1 FAM91A1 EIF2AK3 ESCO2 RNF14 ADNP TRIP11 ENTPD7 UBE2D2 RPE VDAC1 RACGAP1 ZNF253 PDCL AVL9 ZFHX3 MATR3 CANT1 ARID4A DNAJC14 RBBP5 SPTLC2 PPP2R5E KDM5B CANX ATP7A ATP2A2 ABHD18 EIF5 DMAC2L UTP20 RBM41 ACLY GPR137C WAC GMFB NFYB COPS4 TM9SF2 ITCH ZMPSTE24 MIB1 STT3B EEA1 MYO5C DDHD1 TOR1AIP2 NAPG ZNF770 TFCP2 GOSR1 XRCC4 HEATR5B CKAP5 SBNO1 PPP1R15B SCYL2 PTGES3 ZNF410 DHX29 ZNF12 KIAA1958 GXYLT1 C6orf62 COX15 SLC30A6 RAB5A AP3M1 EXOC6 API5 NUP50 GCC2 DDX3X SEL1L CDC27 FKTN POLR3B VKORC1L1 UBE2D3 CS FHIP2A TMOD3 TSLIG3B PLEKHF2 BCLAF3 GRHL2 SLC31A1 MED6 DLST DCLRE1A GTF2H1 SNX4 CPSF6 ABCE1 RDH11 KIAA0586 ZNF664 USP7 CRKL ATP6V1A KIF21A FANCF TRIM23 ZNF562 TCTN3 IARS2 ZFP91 MRPL44 CEP97 CLCN3 ABRAXAS2 PALS1 PJA2 MINPP1 UTP14C CAB39 LMAN1 XPOT NCBP1 ALG10B TRIM32 FAM13B NOC3L TERF1 TM9SF3 TRPM7 TMPO CEP350 PIGM NDUFS1 TCF12 XPO1 BTBD1 FLVCR1 UBE2K STAM2 TDP2 LYSMD3 PDXDC1 UBE2G1 GTF3C4 SMG7 FEM1C NARS1 ATF7IP NSUN3 NF1 ANKIB1 PURB ATAD1 THAP5 TMED2 RAD50 C5orf24 HAUS3 C5orf15 ACTR6 DNAJC10 BTBD10 SEC24A ANAPC1 ANKRD13C PDCD10 TMX1 COG5 IDE GNA13 WDFY3 STARD3NL RBM12 LATS1 FASTKD2 DAZAP2 CPNE3 CNOT6L MBTPS2 PSMD5 PCYOX1 TMEM87B UBFD1 PBRM1 KIAA0232 ARPP19 MFAP3 IFT56 NAA30 TPD52 VPS41 CUL4B CSNK1A1 MAPK9 LCOR NHLRC2 YWHAG PLAGL2 PSMC6 RAB5B TMED7 ZNF678 MCM8 MMADHC MRPL19 GTF2A1 RFX7 SLC10A7 WDR89 GPR160 PUS7L TMEM106B TMEM33 CASP3 RFC1 USP8 NAA50 SLC30A5 ARHGAP5 SLC2A10 MOSPD1 PEX1 G2E3 HMGXB4 IPO11 DLAT PRDM10 PHF6 LMBR1 CRCP POLA1 CNOT6 RAB10 BIRC6 SECISBP2L C4orf46 NUP155 FNIP1 L2HGDH SLC25A40 GORASP2 CNOT4 MRPS35 THRAP3 ZBTB41 SPAST TAF2 C9orf152 RNF4 PRORP DENR SELENOI TUBGCP4 SCAMP1 UBR3 ASB8 TOMM70 FBXO45 MBLAC2 KLHL8 LCORL KICS2 NLN YME1L1 MRPL30 TXNDC16 SNX6 AZIN1 PPP3R1 PRRC1 SPTLC1 SP1 EPB41L5 ZNF41 EXD2 ZNF281 STAG2 PIGN CBX5 TAOK1 ARF6 DHFR LMBRD2 RABL3 YIPF5 GPBP1 DDX21 STRN3 SCOC CERT1 SERINC3 ARL6IP1 ZNF207 PPP4R3B METAP1 NAA35 ZNF765 CLOCK GNAQ DCTN4 USP38 IREB2 BLTP3B NMD3 ASAH2B NEDD1 DOP1B YIPF6 COPB1 PPP2CA SEC23B BAG5 RCHY1 HIF1AN GTF2H3 ATG12 STX17 DTWD2 ARID2 CCNT1 ERBIN ZNF669 UBQLN1 XPO4 GRSF1 PDS5A UBN2 GNL3L WDR44 KIF3B KLHL28 DYM GOLGA4 RO60 SDAD1 PGGT1B HMGCR PPIP5K2 FBXO34 SLC38A1 TMEM268 SCARB2 ARL5A RTF1 PSEN1 MIA2 PHF8 NDFIP2 HNRNPK BRWD3 FANCM SEC24D AP4E1 ZKSCAN5 RBAK KIF2A VAMP7 ZNF800 SMG1 GSK3B TMEM184C LARS1 PPP1CC TDP1 MSH3 GOLM2 MAP3K2 SPATS2 FASTKD5 ZMYM1 IPO8 OTUD4 UBXN7 G3BP2 SLC30A7 GRPEL2 RAB11FIP2 XPNPEP3 EFR3A SMARCC1 DNAJB14 COMMD10 TDG DZIP3 EXOC8 RNF13 DLG1 CTR9 ZNF845 RARS1 ZNF701
Column: Supplementary_Data4.xlsx-Sheet1-Table_SVI_GO_and_KEGG_enrichment_for_847_genes
Caption: ‘clusterProfile’ R program was used to investigate GO and KEGG enrichment for 847 genes (**Table SVI**)  Supporting Data

Genes (1581): GHITM OXA1L IARS2 ZNF721 OCIAD1 DLD WAPL WDHD1 ASB8 TET2 LYPLA1 HPS3 BTBD10 GEN1 RIOK2 THAP6 THAP9 DPY19L3 SECISBP2 VCPKMT NCKAP1 HIP1 MFN1 HECTD4 CNOT6L PRDX3 ARIH1 RAB27B AFTPH HEATR3 ALDH6A1 LTN1 ZFP30 SERINC5 SPAST VTA1 FYTTD1 TRIM44 WASL PDS5B APPL2 PDZD8 ARPP19 METTL2B C5orf22 ECT2 PRP4K SLC38A2 CLPX RLIM PPP4R3A UTP23 ZMYM1 LARP1 AP3B1 NUSAP1 ZNF562 NUP35 RMDN1 FBXW2 TRMT5 NCOA4 ABHD18 SETD3 BCDIN3D KIF3B GFPT1 BBS10 TLK1 STARD7 ATP7A ATP6V1C1 GSPT1 ATP6V1A RABL3 FANCM UBR5 SLC4A5 ZKSCAN2 PGM3 THUMPD3 RSBN1L NAA15 ZNF410 RO60 NDC1 UBE2N ZNF430 DARS2 HECTD1 THRAP3 TRMT1L PAK2 RSL1D1 SLC30A7 SUCLA2 PGGT1B H2AZ2 TM9SF4 CAND1 TTC21B COQ5 RNF139 WDFY3 SDAD1 KIF20B ATP2B1 LCLAT1 DPP8 CMBL TCF12 MRPL13 GGPS1 MRPL19 EXOC6 PIK3C3 ARID4A TMEM131 LARP1B CNST TRIP12 CD46 HSPH1 LMTK2 ZKSCAN5 TDP2 CDC42BPB METTL15 TNKS2 ATAD2 GUF1 STYX STAM RNF111 CASP3 TMED2 AP3M1 MRS2 C11orf58 FANCI DCK DPH6 GTF2H1 TFCP2 ZNF268 BTBD1 SEL1L NIPAL2 NAPG MIA3 CELF1 SHTN1 SEC24A GALNT7 PREPL ANKRD17 ERCC6L2 GMCL1 YWHAZ TTC17 PHF6 GPBP1 VEZT AR LAMTOR3 KAT7 TRNT1 ADNP2 GTF2H3 RAB3D ZMYM6 ZNF28 RYBP NEDD4 MRPL3 FECH DDB1 GLE1 MTMR6 FNIP1 PALS1 L2HGDH CAPN7 RAPGEF6 SMC1A CNIH1 ERI2 CHMP2B ZNF468 INTS8 CEP83 NOP14 XPO1 VEZF1 PLAGL2 SCYL2 FAR1 MIA2 GTPBP10 AHCTF1 ETF1 RPP14 PHF20L1 OTUB2 SCFD2 PSMA3 SLC35B3 USP3 RALGAPB ATXN7L3B SLC35F5 RRP15 VCPIP1 KLHL8 NOL11 GNAQ WASHC5 ZFP1 PLEKHA8 ATP5F1B SAMD12 EIF5 PDP2 PWP1 CHURC1 SMAD2 RMND5A G3BP1 DMXL1 PBRM1 DNAJC14 ZNF765 CUL5 SEPSECS SMIM15 CDC27 SLC25A17 CACUL1 PDCL RAD50 SQLE CLINT1 RPE DHX15 TMEM62 UTP20 TAF2 UBQLN1 FCHO2 ATIC CEP78 MIS18BP1 CNOT11 AAGAB LIN52 BCLAF3 KPNA1 CGGBP1 TRPM7 KRR1 PHIP PRDM4 KIF21A RWDD4 HSPA4 SRSF10 UBE3C PIK3CB RBM22 TMEM127 ANKHD1 IMMT WAC MCTS2 PBX1 REST TOX4 PARPBP PPP2R5E GOLPH3 RIPK1 POLR1B TRIM24 CSNK2A1 RIMOC1 CWC27 RAD54B SHPRH SLF1 METAP2 UBTD2 ACTR10 SET GOLGB1 TOP2B DNAAF2 KNL1 CCDC6 LNPEP TERF1 DHX9 ZBTB6 COMMD10 SPPL2A TSG101 RC3H1 DDX21 KDM3B CEBPZ PRIM1 API5 SENP1 TARDBP MSH3 RNF34 TFB2M SLF2 FASTKD5 PPP4R2 CTDSPL2 LRRC40 TOM1L1 ARFIP1 THOC2 GOLM2 ZNF2 SRRD GABPA RAB10 STRN TRAPPC10 YTHDC2 INTS2 HYCC2 SLC2A10 CAMSAP2 PPM1A UBN2 PPM1B MRPS35 SMIM14 UTP15 SUZ12 MTA3 UEVLD SETD5 PRKAR1A RRM1 HSDL2 NFYB YWHAB GXYLT1 PTPN12 PPIP5K2 DENND4A USP46 TBCK DNAL1 MIPEP ARMC8 FOXJ3 DCUN1D4 SNX14 ZNF277 FBXW11 RBM23 ARFGEF3 EXD2 RACGAP1 GCC2 PRELID3B FAM199X PPP1R15B MFSD11 HAT1 HCFC2 ZNF718 VIRMA ISCA1 DDX20 SLC25A36 SNRNP48 CPD USP15 BAG5 RALGAPA1 ALMS1 LIN7C C3orf52 CNOT9 HSPA8 CPNE3 UBE2Q2 MMADHC CCDC47 LUC7L2 ARL1 MLH1 SMARCC1 GNA13 RAD1 ATG2B MAPK1 UBXN8 LRPPRC SSR3 PRMT9 OPA1 NCOA3 FKBP3 ANKRD13C BAZ1A ANKIB1 VPS8 CD2AP SUCO SYNJ2 MTCH2 TRUB1 ZMPSTE24 ZNF260 MYEF2 SPOPL HTT SUDS3 TFAM USF3 MGA KMT2C NSF SELENOT POLE2 DIP2B RDH11 NEMF RFC5 PPP4R3B ZNF680 LCOR EPS8 BPTF ZNF451 PPHLN1 NAPEPLD ISOC1 TMEM87B KPNA4 BRPF3 GRSF1 TTC3 LARS1 ERGIC2 RBM12B ESCO1 TMEM192 THAP5 NECAP1 PTER FBXL17 FBXO38 MTREX DOP1B ZNF207 SMARCD1 PRR14L TRIQK RANBP2 AQR MANEA RABIF NIPA2 ZNF41 VDAC1 YLPM1 TIMM10B ZNF449 RREB1 PRKAG1 CCDC186 LRRC58 GRHL2 AP4E1 GFM2 AVL9 ATPSCKMT TSNAX ANKRD52 EEA1 COX16 WSB2 KIAA0586 COG5 NAA50 VPS29 TMEM209 ATF7IP RRN3 ERCC4 NF1 SEC31A RAB5A ZNF770 STAG2 PRRC1 CPSF6 GRPEL2 ZFHX3 CRCP ZC3HAV1 SRFBP1 PDIK1L ABRAXAS2 ZNF148 DTWD2 LGALS8 SLC71A1 NIN DAZAP2 VPS33A PCYT1A SLC30A5 RAB5B GSE1 SELENOI BLTP3B STK3 MORC4 MYO6 GOLGA4 TADA1 PDPK1 ZBTB41 MKLN1 TMED7 ARCN1 SLC30A4 IPO9 GMFB PRDM10 ZNF12 NFXL1 SRBD1 KANSL2 TMEM67 ELP1 CCNB1 TXNRD1 LSG1 SLC31A1 UBR7 MLH3 LRATD2 LIMA1 PDCD10 RNF14 USP12 PTCD3 EIF2A FLVCR1 DCAF17 RBM26 SCAF8 KIF11 ZC3H11A CHD8 CXXC4 WWC2 PIGW PPID STAU2 TMEM33 CAPZA1 SPTLC1 ENTPD7 TIMM9 FAM151B KBTBD7 MINDY2 DDX18 CALM1 AREL1 KIF2A CCDC125 TMED10 TM9SF3 TAF9 JKAMP ZNF816 ERO1A ZBTB39 RFC1 SCAF11 TNPO1 PPAT PSMD10 METTL9 MRPL30 FEM1B PRKCI PSMD5 ABCB10 ZCCHC4 NEK4 SMG7 ARHGEF26 DHFR LYSMD3 OCRL SMG1 PURB DCTN4 CLCN3 RAD18 DLST EPB41L5 HOMEZ GNPDA2 CILK1 BIRC6 GNL3L PLEKHB2 ZNF623 MRPL42 PSEN1 GLUD1 PJA2 MAPRE1 ARL8B FBXO8 POLE3 ZBTB1 SMN2 DZIP3 CSTF1 LNPK ATF1 SPCS3 APPL1 AASDH FBXO11 ARMC1 ALG10 FBXO21 CDK13 RAB3GAP2 MOSPD1 RLIG1 CS BCLAF1 C2orf15 PRRC2C COPB1 AP1AR PPP6R3 MAPKAPK5 ZNF664 MOB4 MED6 NMD3 ZC3H14 PARG TGFBRAP1 CEP97 RBM41 CFAP97 APC LMBR1 LCORL GCC1 ALG10B B3GALNT1 LMBRD2 CSNK1G1 TDP1 NCOA5 ANAPC7 SLC35D4 NUP43 NARS1 SMC3 EIF4E STAM2 ATP8B1 XRCC4 FBXO33 ENOPH1 USO1 TM9SF2 IBTK LMAN1 TBL1XR1 ANKRD40 EFR3A BRWD3 PIP4K2C TOR1B GTF3C3 SCRN3 ZNF440 SENP6 SHQ1 NLN FBXO28 RBBP5 CTR9 KIF5B ZBTB11 RSRC1 BLTP3A ABCE1 MAPK1IP1L SRPK2 PDS5A PIGF GTF2A1 TMEM167A FAM120A YWHAG STAMBP ACBD3 HEATR5A SLC39A9 SEC23A KLHDC10 FBXO45 VPS41 IARS1 GPATCH2L IPO8 ALKBH1 MFAP1 SYNJ2BP ATP7B EIF3J DENR USP30 SLC38A9 AZIN1 SCARB2 RBM27 ETFDH RANBP9 RAB33B PAIP2 SEC23IP MTFR1 METAP1 FITM2 TMEM135 ROCK1 NUP37 CTPS2 PI4K2B APOOL ZNF800 UBE2K KPNA3 TMOD3 AFF4 UBR1 VHL CUL4B SATL1 DLG3 LNX2 AZI2 ELP4 GNAI3 YIPF6 CERT1 TCAF1 SPATS2 SRXN1 EPRS1 NEK1 CPSF2 FBXO22 CKAP5 BUB1B CDC23 ATR SAP30L RFX7 ATAD2B SPG11 CCNK CNOT4 CBR4 SLC35A1 DYM PTGES3 ARL6IP1 SMNDC1 TUG1 MATCAP2 RHBDD1 YTHDF3 MTHFD1 OCLN U2SURP PHKA1 NAA35 SNX4 CBLL1 BLOC1S6 CDC73 TOR1AIP2 KLHL11 ERBIN BOD1L1 NUDCD1 NEK7 ACAP2 EXOC1 EIF2AK3 GAS2L3 MTDH CDS1 CENPE ZNF320 USP8 OSBP NSUN3 DPAGT1 SLC25A46 VTI1A EARS2 SMARCA5 TRIM32 SPTY2D1 PPA2 KDM6A PPP3R1 MAPK9 EFCAB11 SCFD1 GPN3 GALC LARS2 CEP20 PIK3R4 GLUD2 GOLGA5 HAPSTR1 CDK17 ZNF701 LRR1 PLEKHF2 BLOC1S5 PCNX4 HNRNPF NOC3L FANCF TRIP11 ALG2 CTCF RRM2B TBC1D15 ZNF180 DBF4 MED13 PEX2 CCDC43 LCMT2 FAF2 ZNF845 RNF20 CLDN12 HNRNPK EIF2S1 STX17 PPIL1 RIF1 TAB2 COG6 CNOT6 UGGT1 TCERG1 NUP133 PLPP6 GLO1 ABCC5 ACOX1 MAP4K5 SNX25 SECISBP2L DLG1 MIER3 PTEN KTN1 FHIP2A C3orf38 ELK4 SNX6 NUCKS1 SSR1 KICS2 ANGEL2 KIFBP ZNF678 POLR3F EAPP TMEM185B C5orf24 EIF4G2 CANT1 TMED5 MRPL50 GPR160 TBL2 ORC2 HACD3 UBE4A MAP3K2 XPOT TMX3 SHLD2 G3BP2 KHDRBS1 TOGARAM1 SACM1L UBFD1 BAZ2A TAF1B PDE12 SRP72 NSD1 CLTC G2E3 GSK3B ZXDB CENPK PPP1R12A C4orf46 NEBL INTS7 MORC3 SLC25A40 ZBTB26 TAOK1 CGRRF1 TRAPPC6B LRBA TRIM59 EFCAB14 HARBI1 STAG1 MCM8 TRMT10A ZNF420 POLA1 RCHY1 DBR1 TMEM245 COPB2 PDCD6IP SGO2 LMLN BRCA1 HSPA9 GABPB1 SNX5 FAM177A1 FCF1 MBTPS2 PSMA6 MRPL44 ZFYVE16 ESRP1 HELZ ATP2A2 ATP6V0A2 WASHC4 BPNT2 NOM1 ERGIC1 VPS35 OXSM NPTN HMGCR SRP19 CHUK TTC5 SENP2 ESCO2 CREB1 SLAIN2 LARP4 NPEPPS STT3B NUP58 SLC35A5 ATRX ZNF641 VANGL1 ELMOD2 HMGXB4 EXOC8 METTL14 TYW5 CHM MED14 PHF8 ALG9 SRP54 MTNAP1 BRMS1L NUP188 C6orf62 VIPAS39 EIF1AX PHTF2 PHAX EP300 MAP9 NCOA2 NUP98 RFK ANAPC1 LEO1 SREK1IP1 INTS6 SLC35A3 MINDY3 SEC24B EXOC5 CSNK2A3 PAPOLA WDR20 GORASP2 PAIP1 SP1 MFAP3 AMMECR1L XRN2 DEPDC4 PPTC7 HS2ST1 ITCH ARK2N CSNK1A1 FAM133B POLR2D INO80 CORO2A STK35 KLHL12 NCBP1 TSLIG3B ATF7 NUBPL CKAP2L KDM5B SOS2 QTRT2 ERLEC1 GPR107 TMPO UBXN4 PNO1 CCAR1 YIPF5 GINS1 DNAJC13 ZNF627 GFM1 JMY GIGYF2 COMMD8 FKTN PSMC6 YTHDF1 VPS13B SMARCAD1 WDR89 ACBD5 MOB1A PRORP NAA30 COX15 BLZF1 MMAA KIAA1958 PANK3 AKAP10 PDXDC1 FNIP2 KCTD20 NBN TBC1D12 LRRC1 CIP2A RTRAF HOOK1 IPO4 KPNB1 PPP6C WDR44 MTMR1 FOXA1 IPMK METTL2A GAPVD1 ZNF106 TMED8 USP9X TUBGCP5 SENP8 CCDC121 AP1G1 PTBP3 C9orf152 DNAJB14 TM9SF1 DCTN5 TNFAIP1 MAGT1 AKAP11 PUS7L DCUN1D1 N4BP2 SETD7 COG3 HIF1AN CCNI DERL1 ERCC8 PARP2 PRMT3 TSTD2 ZNF200 TC2N SERINC3 ZFP91 ZC2HC1A PRKAR2A DDX6 ZC3HAV1L SEC24D VPS4B PAICS C8orf76 POC1B YME1L1 PHC3 NSL1 COPS4 STARD3NL MRRF CANX ZNF197 BTF3L4 DDX1 SLX4IP ASAH2B LRIF1 RTF1 VKORC1L1 STRBP DDX3X IPO11 EIF2AK1 SLC38A1 TDG ARL5A BARD1 CBX5 NEDD1 KRIT1 ZC3H8 RBAK C6orf120 OTUD6B ZYG11B PCMT1 VAMP7 KPNA6 UBE2D2 ECPAS SMG8 SASS6 CRNKL1 TP53INP1 RPAP3 TUBGCP4 RBM47 ORC5 STRN3 CSNK1G3 UFL1 PLS1 ZNF480 PLA2G12A CYRIB LYSET SP3 SMC2 ZNF195 DIS3 BDP1 UBE3B ASAP2 NOLC1 MNAT1 BTBD7 SEC62 NCOA6 UBA6 FASTKD2 USP7 CAB39 RCOR1 PWWP2A ZNF616 MINPP1 PUM2 UBE3A TAF9B ADSS2 TASOR COIL XPNPEP3 SLC35D1 MAPK14 TMX1 RAB11FIP2 GOLGA1 RB1 SLC20A1 NIPA1 USP47 CFAP418 ARID2 TCTN3 YY1 PCYOX1 GAB1 BROX RAB2A CHAMP1 IMPA1 NGLY1 SNAP23 TOP1 CERS6 PPP2R5C ZNF281 DLAT SMAD5 SCAMP1 GCN1 SGPL1 POT1 FAM13B EAF1 PIGN RAB18 POLR2B SAR1B TMBIM6 FRRS1 MTIF2 ZMYM2 MAPK6 C5orf15 DSTN TPD52 SNX19 NDUFS1 UBXN2B HIVEP1 RAB1A ATP13A3 TMEM106B ADNP TMEM263 BRAP MIS12 USP42 KHNYN TIMM17A KLHL20 CMTR2 ZDHHC17 ABCB7 DCAF1 MON2 DDHD1 ANKEF1 ZNF609 RGMB SCOC DMAC2L RARS1 PLK4 RSPRY1 DCLRE1A CEP44 YAF2 DTD2 CYB5R4 ODR4 NIF3L1 USP16 GEMIN5 DHX29 TIAL1 ARFGEF1 PRPF40A ZNF81 PPP3CB GSTCD RBM45 GIN1 SPTLC2 GOSR1 HIF1A CKAP2 SLC10A7 ZNF398 SRSF1 COPS2 UTP14C DBT ATAD1 ERCC6L PEX1 ACLY RP2 CLOCK ATG12 NEMP1 IPO7 RNF13 XPO4 NUDT4 TMTC3 UBE2G1 THUMPD1 ZDHHC21 CEP135 TMEM268 TOMM70 IDE MOCS3 NUFIP2 HSP90AA1 ADIPOR1 MYO5C MRPL35 NADK2 NUP155 ARID4B ZNF253 RNF103 RMP64 IFNAR1 ACTR2 PALB2 FAM20B MIOS TRIM23 FBXO34 ANKRD50 MIMS1 HAUS3 PSMA1 ZNF35 UHMK1 WDR36 ZSCAN29 ZDHHC6 UBE2A WDFY1 RBM12 ZDHHC20 ESF1 RNF6 WDR26 UBR3 KLHL27 AP5M1 SOCS4 TRIM37 GTF3C4 UBE2D3 SETX GSKIP DDI2 GSR TXLNG TIMELESS AGGF1 CAPRIN1 MPHOSPH9 PPP1CC ZNF704 PROSER1 SLK TRAM1 FAN1 TBK1 MAP4K3 AASDHPPT ZNF813 CEP350 ZBTB9 PSMD1 HEATR5B HNRNPU UBXN7 ZNF138 SLC33A1 ABHD5 ZNF24 KIAA1143 TXNDC16 PTPDC1 ATL3 TAF13 LEMD3 VBP1 RBM18 TRAPPC13 ZNF791 WDR41 ERCC6 SBNO1 SPRTN TAB3 ACTR6 LRCH3 HLTF PHF14 KBTBD4 MIB1 XIAP ARF6 DNAJC10 TMEM260 TXNDC9 SEC23B ZWILCH NHLRC2 PRMT5 SEC16A ARF3 ABHD10 ADAM10 NCBP2 FEM1C IREB2 ZMYM4 KLHDC2 BZW1 USP38 SNX13 RALA KIF16B USP37 DDX31 PSMD12 SRP9 SKIC3 INIP SLC30A6 MFSD8 ZNF654 PTCD2 KLHL28 DPY19L4 ZNF518A RNF41 PIK3C2A RAD23B ZNF611 ARHGAP5 ASCC3 MBLAC2 ATRN ARHGAP11A TRMT10C IFT56 RBPJ TJP1 RELCH ZC3H15 METTL6 FAM91A1 UBA5 ZSCAN32 SGPP1 CUL3 RMI1 LATS1 ZNF597 ZNF714 CRKL LIN54 NDFIP2 ASXL2 MATR3 PEX26 RC3H2 APAF1 SLC25A24 ZNF431 ZNF708 SLC67A2 DAAM1 BMPR1A ZKSCAN1 ZNF510 PSME3 PAFAH1B2 ALS2 RAB14 SPRED2 CARNMT1 ZNF143 SUPT16H MMGT1 GTF2I COPZ1 PPP2CA ZNF322 TMEM97 UBE2W HLCS PTPN11 ZBTB33 SLC25A3 CCNT2 TP53RK PIGM XRCC5 BRCA2 NANP UBE2H AFF1 KIAA0232 TRAPPC8 FUBP3 KLF3 RNF4 OTUD4 PHF20 GPR137C NUP50 TRAPPC11 KRABD5 ZRANB3 DHX36 C2orf69 ORC4 VMA12 KNTC1 VPS52 TMEM87A KMT5B ATF6 POLR3B EDEM3 TWF1 TTLL5 MARVELD2 MGAT2 LYRM7 CCNT1 YTHDC1 ZNF669 CIAO1 DDX46 ZNF347 MAN1A2 NAA25 VCP TMEM184C SON SLC30A9 CISD2
Column: Supplementary_Data3.xlsx-Sheet1-Table_SV_Genes_positively_correlated_with_GNPNAT1_in_BRCA_in_the_UALCAN_database
Caption: to obtain 1,608 genes positively correlated with GNPNAT1 in BRCA in the UALCAN database (**Table SV**)  Supporting Data

Genes (36): JKAMP LRATD2 PTGES3 GNPNAT1 CPSF2 GMFB PRORP PSMC6 GSKIP USP38 EIF2S1 KIAA0586 TM9SF3 PPP2R5E DTD2 MIA2 G2E3 SCFD1 PLEKHF2 HMGCR SOCS4 SRP54 FANCM HEATR5A EXOC5 STYX STRN3 TMX1 NEMF CNIH1 ARF6 NAA30 PAPOLA AP5M1 ERO1A L2HGDH
Column: Supplementary_Data1.pdf-1-Query
Caption: All reactions were performed in triplicate. The primer pair sequences used are presented in **Table SI**  Supporting Data

Genes (13): DAAM1 TPD52 CLTC G3BP2 EIF4E TOP1 TOMM70 TMED2 SLC39A9 CERS6 IDE POLE2 HECTD1
Column: Supplementary_Data1.pdf-2-LARP4
Caption: All reactions were performed in triplicate. The primer pair sequences used are presented in **Table SI**  Supporting Data

Genes (36): FES SEMA6C TNFRSF14 ARHGAP22 SLC66A2 SPNS3 ARHGEF1 PPM1M YJU2B ABTB1 KIFC3 ZMYND15 HDAC5 PLEKHM2 LCAT PHF1 MIB2 PLSCR3 PPP1R12C CROCC PBXIP1 RAB11B TFEB ARID5A CCDC102A MICAL1 SPEG PDLIM2 SH2B1 PLEKHG5 IL34 POU6F1 VPS9D1 RNF166 TWF2 LMNA
Column: Supplementary_Data1.pdf-3-Query
Caption: All reactions were performed in triplicate. The primer pair sequences used are presented in **Table SI**  Supporting Data

Genes (12): ZFAND2B TMEM39B LYL1 BIN3 ST3GAL3 TMEM91 ARHGEF10L TNIP1 ZBTB48 EFNB1 TNFRSF25 SIPA1
Column: Supplementary_Data1.pdf-4-FBXO44
Caption: All reactions were performed in triplicate. The primer pair sequences used are presented in **Table SI**  Supporting Data

Paper: PMC10326828
